Paper: PMC11127311
Gene lists read by software from the paper's tables and supplementary files (Rummagene). Names were converted to human gene symbols, whatever the organism studied; row order is not kept.

Column: 12920_2024_Article_1919.nxml-Table_1-Gene; 12920_2024_Article_1919.nxml-Table_2-Gene; 12920_2024_Article_1919.nxml-Table_3-Gene; 12920_2024_Article_1919.nxml-Table_4-Gene
Genes (5): CYP2D6, DPYD, EPAS1, NUDT15, XRCC1
